Paper: PMC12192988
Source: Rummagene, which extracts columns of genes from supplementary tables. Genes are given as human symbols even where the study used another organism, and not in the table's order.

Column: ijms-26-05885.nxml-Table_1-Unnamed_0
Genes (5): GAPDH IL5 IL6 MUC5AC TNF
